Paper: PMC8762078
Gene lists read by software from the paper's tables and supplementary files (Rummagene). Names were converted to human gene symbols, whatever the organism studied; row order is not kept.

Column: main.nxml--hATG8
Caption: interaction for the WT-AIM peptide with each of the hATG8s (Figs. 2C and S2, **Table 1**)  ITC-derived thermodynamic parameters for the binding of WT-AIM or L341V-AIM to LC3 and GABARAP hATG8 proteinsWT-AIMLC3ALC3BLC3CGABARAPGABARAPL1GABARAPL2L341V-AIM
Genes (6): GABARAP, GABARAPL1, GABARAPL2, MAP1LC3A, MAP1LC3B, MAP1LC3C
